Paper: PMC7060614
Gene lists read by software from the paper's tables and supplementary files (Rummagene). Names were converted to human gene symbols, whatever the organism studied; row order is not kept.

Column: 13023_2020_Article_1347.nxml--Gene
Caption: Eleven patients were diagnosed with PA and **1**  patient and sample inclusionUntargeted DI-HRMS in DBSTotalMUTMMAAMMABMMA, unclassPA, unclassPCCBPCCA
Genes (5): MMAA, PCCB, PCCA, MMAB, MMUT
